Paper: PMC13795398
Source: Rummagene, which extracts columns of genes from supplementary tables. Genes are given as human symbols even where the study used another organism, and not in the table's order.

Column: v1.xml-Table_1-Genes_name
Genes (7): BAX, BCL2, GAPDH, MMP2, MMP9, SNAI1, VIM
